Paper: PMC12578262
Gene lists read by software from the paper's tables and supplementary files (Rummagene). Names were converted to human gene symbols, whatever the organism studied; row order is not kept.

Column: pgen.1011934.s018.xlsx-sample_Unique-Gene_name
Genes (456): ABCB6, ABCF2, ACAT1, ACSL4, ACTG1, ACTN1, ACTN4, ACTR1A, ACTR2, ACTR3, AFG3L2, AHCY, AIMP2, AK1, AKR1E2, AKR7A2, ALDH18A1, ALDH9A1, ALDOC, ALPL, ALYREF, ANKHD1, ANXA2, ANXA5, ANXA6, AP2M1, ARCN1, ARF4, ARL8A, ARL8B, ATIC, ATP1A1, ATP5F1C, ATP6V1B2, BAZ1B, CALM1, CAND1, CAPRIN1, CAPZA2, CBX3, CCT2, CCT5, CCT6A, CCT7, CCT8, CDC42, CDC5L, CFL2, CHD2, CHMP4B, CKB, CKM, CLPTM1L, CLTA, CNPY2, COL12A1, COL1A2, COL3A1, COL5A2, COL6A1, COL6A2, COL6A3, COPB1, COPS3, COPS4, CPS1, CPSF6, CS, CSE1L, CSNK2A1, CTNNA2, DAD1, DARS1, DAZAP1, DCAF13, DCN, DDOST, DDX1, DDX18, DDX21, DDX39B, DDX42, DDX47, DES, DIS3, DNAJB11, DUT, DYNLL1, EBNA1BP2, ECI1, EEF1A2, EFTUD2, EIF1AX, EIF2S3, EIF3A, EIF3F, EIF3I, EIF4A3, EIF4G1, EIF5A, EIF5B, ELAVL1, ELOC, EMC1, EMC3, EMILIN2, ENO1, ENO2, EPB41L1, EPHA2, ERCC3, ESYT2, ETF1, EZR, FAHD2A, FERMT2, FLNB, FLOT1, FN1, FSCN1, FTSJ3, FXR1, G3BP1, GALNT2, GAPDH, GBP7, GDI1, GFPT1, GLO1, GNAI2, GNL2, GNL3, GNPDA1, GOLGA3, GSPT2, GTPBP4, HADHA, HDAC1, HDGF, HDLBP, HIBADH, HMGB1, HNRNPA1, HNRNPA2B1, HNRNPA3, HNRNPAB, HNRNPD, HNRNPH2, HNRNPK, HNRNPLL, HNRNPM, HNRNPUL1, HP1BP3, HPRT1, HSD17B10, HSPA4, HSPA5, HSPA9, HSPD1, HTRA3, HYOU1, IARS1, IGF2BP1, IGF2BP3, IGSF9, ILF2, ILF3, ILK, ILKAP, IMP4, IQGAP3, ITGB1, KIF5B, KPNA5, KRT18, KRT7, KRT75, KRT8, LARS1, LASP1, LBR, LDHA, LEMD2, LETM1, LIMA1, LIPG, LMNA, LONP1, LRRC59, LRWD1, LUC7L2, MACROH2A1, MACROH2A2, MAGOH, MATR3, MCM3, MCM4, MDH1, MDH2, MEMO1, METAP2, MRPL40, MRPL46, MRPL48, MRPS22, MRPS26, MRPS5, MTHFD1L, MTPN, MYBBP1A, MYH10, MYO18A, MYO1B, MYO1C, MYOF, NAA15, NACA, NAP1L1, NAT1, NAT10, NCBP1, NDRG1, NDUFA9, NDUFS2, NDUFS3, NIFK, NMT1, NNT, NOC3L, NONO, NOP2, NOP53, NPEPPS, NPM1, NSF, NSUN2, NUCLEOLIN, NUP133, NUP205, NUP214, OSBP, P4HA1, P4HA2, P4HB, PA2G4, PABPC4, PAICS, PAK3, PAPSS2, PARP1, PCCA, PCNA, PDCD11, PDCD6, PDHB, PDIA3, PDIA6, PEBP1, PES1, PFN2, PGAM1, PGD, PGK2, PHB1, PHB2, PLOD2, PLRG1, PLS3, PNN, POLR1C, POR, POSTN, PPA1, PPIA, PPIB, PPP1CB, PPP2CA, PPP2R5C, PRDX1, PRDX4, PRDX6, PRKAR1B, PRPF19, PRPF38A, PRPF39, PRPF8, PRPSAP2, PSMA1, PSMA3, PSMA5, PSMA6, PSMA7, PSMB2, PSMB3, PSMC1, PSMC3, PSMC5, PSMD11, PSMD4, PSME3, PTGES3, PTGR3, PTPN2, RAB10, RAB11A, RAB14, RAB18, RAB1B, RAB21, RAB2A, RAB5C, RAB6A, RAB7A, RAB9A, RALYL, RAN, RANBP6, RAP1B, RBBP4, RBBP7, RBM23, RBMX, RNPS1, RPF2, RPL10A, RPL21, RPL27, RPL3, RPL30, RPL32, RPL34, RPL36A, RPL37A, RPL38, RPL39, RPL5, RPL9, RPLP0, RPLP1, RPN1, RPS10, RPS12, RPS15, RPS16, RPS17, RPS19, RPS20, RPS23, RPS24, RPS7, RRAS, RSL1D1, RSL24D1, RTCB, RTRAF, RUNX1, SACM1L, SAFB, SAR1A, SCFD1, SDHB, SEC11A, SEC13, SEC61A1, SEPTIN9, SERPINB2, SERPINH1, SF3B1, SF3B3, SFPQ, SFXN1, SGPL1, SKP1, SLC16A1, SLC25A13, SLK, SMARCA5, SMC1A, SMC3, SMCHD1, SMU1, SNRPB, SNRPD1, SNRPD3, SNRPE, SNRPF, SNX1, SNX32, SPTAN1, SPTBN1, SRL, SRM, SRP54, SRP72, SRSF1, SRSF2, SRSF3, SSR3, SSRP1, STAT1, STAT3, STIP1, STRAP, STT3B, STXBP1, SUCLG2, TAP1, TAP2, TAPBP, TARDBP, TBC1D4, TCERG1, TCF25, TCOF1, TCP1, THBS1, TIMM23B, TIMM44, TLN1, TMED2, TMEM165, TNPO1, TOMM70, TOP2B, TPI1, TPM3, TRAP1, TUBA3E, TUBA4A, TUBB2A, TUBB3, TXNL1, TXNRD3, U2AF1, UBA52, UBAP2L, UBFD1, UBQLN1, UGDH, UGGT1, UPF1, UQCRC1, UQCRC2, USP14, UTP18, UTP4, VAV2, VCL, VCP, VDAC2, WASHC4, YARS1, YKT6, YWHAE, ZC3H18, ZNF512
